Paper: PMC11316361
Gene lists read by software from the paper's tables and supplementary files (Rummagene). Names were converted to human gene symbols, whatever the organism studied; row order is not kept.

Column: 13041_2024_1127_MOESM1_ESM.pdf-1-Unnamed_0
Genes (18): SYNGAP1, AUTS2, TCF4, GRIN2B, DDX3X, CACNA1C, SHANK3, POGZ, ADNP, DYRK1A, UBE3A, CHD2, MECP2, GABRB3, PTEN, CHD8, NRXN1, STXBP1

Column: 13041_2024_1127_MOESM1_ESM.pdf-3-Unnamed_0; 13041_2024_1127_MOESM1_ESM.pdf-4-Unnamed_0
Genes (20): PTEN, TCF4, CHD8, UBE3A, DYRK1A, SHANK3, GABRB3, SYNGAP1, ADNP, NRXN1, POGZ, MECP2, STXBP1, AUTS2, DDX3X, CHD2, WAC, GRIN2B, TRIO, CACNA1C
